Source: Rummagene, which extracts columns of genes from supplementary tables. Genes are given as human symbols even where the study used another organism, and not in the table's order.

Genes (10): GAPDH NAMPT SIRT4 SIRT3 SIRT6 SIRT7 SIRT1 SIRT2 CCN2 SIRT5
Column: 1974265.f4.xlsx-工作表1-TableS1_The_primer_sequence_for_qRT-PCR
Caption: Table S1: the primer sequence for qRT-PCR  Click here for additional data file

Paper: PMC7791967
